Gene lists read by software from the paper's tables and supplementary files (Rummagene). Names were converted to human gene symbols, whatever the organism studied; row order is not kept.

Genes (19): TRAPPC11, DPM3, B3GALNT2, CRPPA, LARGE1, POMGNT1, DPM1, B4GAT1, DPM2, FKTN, DOLK, DAG1, POMK, GMPPB, POMGNT2, POMT1, RXYLT1, POMT2, FKRP
Column: jnd-7-jnd200507.nxml--HGNC_Approved_Gene_Symbol
Caption: The α-dystroglycanopathies are due to a wide spectrum of gene defects [**Table 1**]  Genes associated with α-dystrogylcanopathies and clinical CNS signs in clinical LGMD variants caused by mutations in these genes. Note autosomal-recessive inheritance throughoutB3GALNT2B4GAT1CRPPADAG1DOLKDPM1DPM2DPM3FKRPFKTNGMPPBLARGE1POMGNT1POMGNT2POMKPOMT1POMT2RXYLT1TRAPPC11

Paper: PMC7592671
